Paper: PMC2807478
Gene lists read by software from the paper's tables and supplementary files (Rummagene). Names were converted to human gene symbols, whatever the organism studied; row order is not kept.

Column: v1.xml-Table_3-Unnamed_8
Genes (9): SHPK IRS2 RIPK2 ATIC NEGR1 PFDN4 PRDM5 ZNF507 ZNF236
